Paper: PMC11169553
Gene lists read by software from the paper's tables and supplementary files (Rummagene). Names were converted to human gene symbols, whatever the organism studied; row order is not kept.

Column: 41598_2024_64316_MOESM1_ESM.xlsx-Supplementary_Table_1-Unnamed_3
Genes (775): TXN GPLD1 TMEM129 NACA COL14A1 PLEK MASP2 PSAP ZNF638 HARS1 CD40LG LMNA CERKL ZNF267 PAPLN ADAMDEC1 TFPI MYH8 PAM SPINK5 SERPING1 AMBP MYL6 S100A4 UTRN MYH9 ORM2 RAB22A PPIL3 HSPA6 EPB41L2 SH2B2 CHIT1 F9 PLS1 SMPD1 AOC3 TCN2 VAMP7 DNAH5 ACTA1 CLEC3A PNMA6E JAK1 ITIH3 DIDO1 TKT PJVK RAD54L GPX5 CBR1 F2 GSR COLEC11 PPP2R1A CDH6 APOA4 C8A CACYBP GSTO1 CRTAC1 PPID KMT5B F13A1 SORBS1 MMP2 H2AC14 MDH2 VCAN PLIN3 ILK KRT1 TRPM7 KRT222 KRT6B NUCLEOLIN LPA IGFBP6 SCG2 GLIPR2 SERPINA11 CHAD LCA5 MAGED4 NDUFAF1 MYH4 ARF6 CNDP1 RBP4 PZP NRP2 HBE1 SPATA31F1 EPHB3 OAF PYGM TUBB2B B3GNT2 AHCY A4GALT COL6A3 TPMT PF4 OGN MYOM2 HSPA1L ANXA2 FAM20C HBB PFN1 MYO9A BIN1 CAPN1 DCBLD2 TYMP RPLP0 UFM1 PDCD6 GAS6 NPHP4 LCN1 CILP2 IGL DNHD1 PRDX6 RNASE4 ARF1 HDAC2 FAM222A KRT8 F12 ENPP2 KRT9 NRP1 ITIH4 SMARCD3 HPR LOC102724023 GPX1 CETP DMD CFB CAPG SAA1 KIF20B C2 PF4V1 DSC3 C9 ITGA2B COL5A1 HPX AGT APOA2 ATXN7L2 ACAA1 PWWP4 PRSS3 ASPHD2 NEDD1 CTSS PLEKHA5 TET3 MYH10 MAPRE1 LTF MROH7 LOXL1 RPL3 KRT73 CKMT1A ALDOC CCT5 SF3B4 AP2A1 TTC3 PDLIM1 FGG LPL GFAP LCAT FGA ISCA2 TNC TNRC6A RIPK3 SERBP1 ESYT3 PRCP RAB11B ALG11 ECHS1 CDH5 APOA5 KRT77 AASDH HEXB GNAT2 HSPD1 OIT3 VPS13A HPRT1 TRPV1 GNB1 TIMP1 FGL2 MMP19 C2orf81 PEF1 CAND1 BDP1 EIF4A1 CKM GSN RAB8A PKM APOA1 FLNC COL11A2 SRRM2 TAF8 COL1A2 MBD4 SERPINA4 TEC ALDH1L2 MED30 FILIP1 FN1 LAP3 SBF2 TUBB4B ATP5F1A ZNF91 GALNT2 PRELP TXNDC5 SEPTIN2 ATM PCOLCE NUDT12 UBA52 H2BC15 F5 SELENOP PCK2 RAN CCT8 UTP20 C1R ALDH1A1 PABPC1 GBP3 SERPINA3 CTBS GPNMB PRDX2 CEP152 FBLN1 PLG SHBG GCLC IDH1 CLSTN1 FGL1 ACO1 H2BC12L CFP TRAP1 ITGB3 PGLYRP2 CDC42 IGK S100A8 HRNR HSP90AA1 PHLPP2 PLTP THBS4 PIP TMF1 AFM MBNL2 POGZ CPS1 TPI1 ECM1 PEBP4 PGP SYT14 SFN APOH GCLM DOT1L C1RL C4B KRT76 VWF CDA MINPP1 RAB8B CFI KDM7A CORO1A PTPA ITGA6 COL12A1 ACTB HYOU1 AGBL3 ASPG PARVB METRN MYH14 KCNQ5 MSN ZDHHC19 APOD AMT GGH SERPINB9 MYH13 SLC4A8 ZNF618 SNX13 DNASE1L2 MSTN EHD1 CLU CPN2 ADSL DOCK8 EIF3A PAFAH1B3 KRT28 DOK1 HNRNPK CAST SERPINA7 SPON1 COL2A1 NME2 USP14 KRT16 CYP27B1 CORO1C LUM PPP1R7 AMH RARRES2 VASN ZNF836 C5 SERPINF1 PYGL SERPINA10 CAP1 CAPNS1 HSPA5 C8G CLIC1 EEF1A1 HNRNPD CNDP2 PPIB ITIH1 FSTL1 HSPA2 RDX CASP8 QSOX1 GPD1 GDI2 TUBA8 C1S POSTN SPATA2 AKR7A3 BCS1L ITGA1 APCS HRG PDZD2 AHSG ADAMTS7 CCNB3 NID1 RAB35 CHGB CRP APOB PCSK9 TBC1D30 BMP1 COG2 MUC16 COL6A1 DLD A2M TBX2 TF DYNLL1 EPAS1 TRAPPC10 CLEC3B GPATCH8 AKR7L HYAL2 C8B KRT5 GC ZNF768 HNF1B S100A11 VIM MMRN1 KIF1B IGLL1 KLKB1 COL18A1 TPM3 ATAD5 CEP250 HSP90B1 PDIA6 ECH1 TFRC SYNE1 HYAL1 GLO1 H1-1 LDHA UNC80 PRDX1 CSRP1 CLK3 AK1 C4BPA FGB PIP4K2B CFL1 MMD2 RECK CMPK1 MON1A COLEC10 FERMT3 EXTL2 IGFBP3 OLFML3 SOX17 PLCL2 MMP14 PON3 CAPZA1 ABI3BP LBP VPS50 ECI1 YWHAZ PLS3 GON4L PROC MYH2 RBSN LRP2 H2BC13 ENO1 ZNF282 SERPINA1 KRT13 CD14 SELENOV APOM PDCD6IP SPINT1 APOC3 HSPA8 RYR3 ENO2 TLN1 DEPDC4 GPI HNRNPC SERPIND1 RAB1B CCT6A ZNF646 UBR4 GRN BPIFB1 SPTB STIP1 EEF1A2 HBG2 PPIA KNG1 PLEC VPS41 EZR CHST5 MYH11 PDIA4 CILP EXT1 SPP2 C1QC CFH STEEP1 ENO3 TRAK1 F13B ARHGAP45 SERPINC1 C1QB ACTG2 RAB7A KRT75 SOD3 F11 RAB5C TLN2 LDHAL6A IGF1 CRK APOC2 ABCC2 C3 CPN1 CAPN2 BASP1 TTF1 ITLN1 ZDBF2 ULK4 FHL1 FAH CHD9 SBSN APOE ARL17A C7 ALDOA HLA-A FLNA SLC38A6 CDKL3 RAB15 HP A1BG IGFBP1 PROS1 CRB1 ACTBL2 PYGB CFD GPD1L CRLF1 TGFBI ANXA1 EIF3L HSPE1 TSKU MAN1A1 CALML4 PGAM2 PSME2 AHNAK HABP2 NBAS H2AC1 LRTM3 ALB ABCB1 PLGLB2 TIMP2 LGALS3 WDR1 CRIP2 IGFBP5 ILF3 THBS1 PIWIL2 EEF1G HTRA1 SERPINE1 CPB2 F8 TUBA1A DNAJC30 KBTBD4 FBP1 VAT1 CST3 TTN MRPL43 CD5L COL3A1 PTBP1 SRI CHGA OLA1 VTN PARP15 APOC1 TRIM32 COL11A1 SART1 PCYOX1 TUBA3E FIGNL1 CDH1 HBA1 KHSRP EFEMP1 AP1M1 HSPA9 HGFAC LCP1 C4A IGFBP2 B3GNT7 PGM1 PAK2 RPLP2 DNAH10 IGFALS C5orf34 IFT54 VIRMA PTPN11 MPO ANTXR2 ILF2 C6 NAMPT INPP5F KRTDAP NEMF EEF2 GSTP1 PDIA3 F10 POTEF ITIH2 VSIG4 APOC4 PPME1 APMAP RBM25 ASPN HNRNPA1 CPNE1 CFHR2 LARP4 MYO5C SH3RF2 PGK1 S100A9 B2M VCL THEMIS NSFL1C IPO13 PRRC1 LDHB SELENBP1 CA2 VPS13C DIS3 KRT2 PI4KA TUBB PPBP IGFBP4 ANKRD26 FANCD2OS NOTCH4 MYH6 PPIC DSP FCGR3A HSPG2 FLG2 HBD RASAL1 ARID4B AZGP1 GAPDH HSPB1 TNXB PDE12 LMNB1 FKBP4 TUBA4A POTEE AMY2A SNCA C18orf63 NAXD DEFB103A GPX3 CTSD ST6GAL1 SGSM1 RPS27A TAGLN2 IQGAP2 PCBP1 ST8SIA4 ANGPTL3 ACAT1 H4C1 SERPINA5 NUCB1 CFAP44 ATRX SYTL2 CTSF TKFC PRG4 MASP1 CLIC4 RAP1A PRR14 SPARC CFHR5 KMT2D B4GALT1 CTSL GSTA1 AKAP12 TGFBR3 TALDO1 CP CARHSP1 PPP1CA MTHFD1 IGFBP7 FNDC3A CHI3L1 PSME1 MYH3 ABAT RGS1 AKR1C1 ALOX15 HSP90AB1 ARHGDIB BLTP2 CAT PON1 MS4A18 CTSB PMFBP1 MTBP ALDOB MST1 EXOC3L2 BLVRB CKB MYL1 HSPA1A AHNAK2 IGF2 HES6 CDH10 EIF5A CR2 WARS1 MMP10 ACACA EPHX2 COL1A1 SERPINF2
